Gene lists read by software from the paper's tables and supplementary files (Rummagene). Names were converted to human gene symbols, whatever the organism studied; row order is not kept.

Genes (210): ACTB, ANKRD17, ARID1A, ARID1B, ARID5B, ATM, ATR, B2M, BCL10, BCL11A, BCL2, BCL6, BCL7A, BIRC6, BRAF, BRINP3, BTBD3, BTG1, BTG2, BTK, CARD11, CASP8, CBLB, CCL4, CCND3, CD22, CD274, CD58, CD70, CD79B, CD83, CDC50A, CDC73, CDKN2A, CHD1, CHD8, CHST2, CIITA, COQ7, CREBBP, CRIP1, CXCR4, CXCR5, DCAF6, DDX10, DDX3X, DICER1, DNMT3A, DTX1, DUSP2, EBF1, EEF1A1, EP300, ETS1, ETV6, EZH2, FAS, FBXW7, FOXC1, FOXO1, FOXP1, FUBP1, FUT5, GNA13, GNAI2, GNAS, GOLGA5, GPC5, GRB2, GRHPR, H1-2, H1-3, H1-4, H1-5, H2AC17, H2AC6, H2BC12, H2BC21, H3C2, HASPIN, HLA-A, HLA-B, HLA-C, HLA-DMA, HLA-DMB, HNF1B, HNRNPD, HNRNPU, HRAS, HVCN1, IGLL5, IKBKB, IKZF3, IL16, IL6, INO80, IRF4, IRF8, JAK1, JAK3, JUNB, KCMF1, KLHL14, KLHL21, KLHL6, KMT2C, KMT2D, KRAS, LAMA5, LIN54, LTB, LYN, MAGT1, MAP2K1, MAP4K4, MARK1, MCL1, MECOM, MEF2B, MET, MGA, MPEG1, MSH2, MSH6, MTOR, MYB, MYBPC2, MYC, MYD88, NANOG, NAV1, NCOR1, NF1, NFKB2, NFKBIA, NFKBIE, NLRP8, NOL9, NOTCH1, NOTCH2, OSBPL10, PAPOLG, PAX5, PDE4DIP, PHF6, PIK3CD, PIK3R1, PIM1, PIM2, POU2AF1, POU2F2, PPP1R9B, PPP4R3A, PRDM1, PRKCB, PRPS1, PTEN, PTPN6, PTPRK, RAD9A, RARA, RB1, RHOA, RRAGC, RUNX1, S1PR2, SETD1B, SETD2, SETD5, SF3B1, SGK1, SIN3A, SMARCA4, SOCS1, SPEN, STAT3, STAT5B, STAT6, SYK, TAF1, TAP1, TBL1XR1, TCL1A, TET2, TGFBR2, TIPARP, TLR2, TMSB4X, TNFAIP3, TNFRSF14, TOX, TP53, TRIP12, TRRAP, UBE2A, UBR5, VPS13B, WAC, WEE1, XPO1, YY1, ZBTB7A, ZC3H12A, ZEB2, ZFAT, ZFP36L1, ZFX, ZNF292, ZNF423, ZNF608
Column: NIHMS1560825-supplement-1.xlsx-Supp_Table_2_1_Driver_Genes-Combined_Driver_List_N_211
Caption: to the specific benefits of R2CHOP seen in these patients (Figure 1A; right panel) (**Supplemental Table 2**)

Genes (178): ACTB, ANKRD17, ARID1A, ARID1B, ARID5B, ATM, ATR, B2M, BCL10, BCL11A, BCL2, BCL6, BCL7A, BIRC6, BRAF, BTG1, BTG2, BTK, CARD11, CASP8, CCND3, CD22, CD58, CD70, CD79B, CD83, CDC50A, CDC73, CDKN2A, CHD8, CHST2, CIITA, COQ7, CREBBP, CRIP1, CXCR4, DCAF6, DDX10, DICER1, DNMT3A, DTX1, DUSP2, EBF1, EEF1A1, EP300, ETS1, ETV6, EZH2, FBXW7, FOXC1, FOXO1, FOXP1, FUBP1, FUT5, GNA13, GNAI2, GOLGA5, GRB2, GRHPR, H1-2, H1-3, H1-4, H1-5, H2AC17, H2AC6, H2BC12, H2BC21, H3C2, HLA-A, HLA-B, HLA-C, HLA-DMB, HNF1B, HNRNPD, HNRNPU, HVCN1, IGLL5, IKBKB, IKZF3, IL16, IL6, INO80, IRF4, IRF8, JAK3, JUNB, KCMF1, KLHL14, KLHL6, KMT2D, KRAS, LAMA5, LTB, LYN, MAP2K1, MAP4K4, MARK1, MECOM, MEF2B, MET, MGA, MPEG1, MSH2, MSH6, MTOR, MYBPC2, MYC, MYD88, NAV1, NCOR1, NF1, NFKB2, NFKBIA, NFKBIE, NLRP8, NOL9, NOTCH1, NOTCH2, OSBPL10, PAPOLG, PAX5, PDE4DIP, PIK3CD, PIM1, PIM2, POU2AF1, POU2F2, PPP1R9B, PPP4R3A, PRDM1, PRKCB, PRPS1, PTEN, PTPN6, PTPRK, RAD9A, RARA, RHOA, S1PR2, SETD1B, SETD2, SETD5, SF3B1, SGK1, SIN3A, SMARCA4, SOCS1, SPEN, STAT3, STAT5B, SYK, TAF1, TBL1XR1, TCL1A, TET2, TGFBR2, TLR2, TMSB4X, TNFAIP3, TNFRSF14, TOX, TP53, TRIP12, TRRAP, UBE2A, UBR5, VPS13B, WAC, WEE1, XPO1, YY1, ZBTB7A, ZC3H12A, ZFAT, ZFP36L1, ZFX, ZNF292, ZNF608
Column: NIHMS1560825-supplement-1.xlsx-Supp_Table_2_4_E24_Enrichment-Non-GCB_RCHOP
Caption: to the specific benefits of R2CHOP seen in these patients (Figure 1A; right panel) (**Supplemental Table 2**)

Genes (128): ACTB, ARID1A, ARID1B, ATR, B2M, BCL11A, BCL2, BCL6, BCL7A, BIRC6, BRAF, BTG1, BTG2, BTK, CARD11, CASP8, CCND3, CD274, CD58, CD70, CD79B, CDC50A, CDC73, CHD1, CHD8, CIITA, CREBBP, CXCR4, DCAF6, DICER1, DNMT3A, DTX1, DUSP2, EBF1, EP300, ETS1, EZH2, FOXC1, FOXO1, FUBP1, GNA13, GNAI2, H1-2, H1-3, H1-4, H1-5, H2AC17, H2AC6, H2BC12, H2BC21, H3C2, HLA-A, HLA-B, HLA-C, HVCN1, IGLL5, IKBKB, IKZF3, INO80, IRF4, IRF8, JAK1, JUNB, KLHL14, KLHL6, KMT2D, LAMA5, LTB, MARK1, MECOM, MEF2B, MET, MGA, MTOR, MYBPC2, MYC, MYD88, NFKB2, NFKBIA, NFKBIE, NLRP8, NOL9, NOTCH2, OSBPL10, PAPOLG, PAX5, PDE4DIP, PHF6, PIM1, PIM2, POU2F2, PRDM1, PRKCB, PTPN6, PTPRK, RB1, RHOA, S1PR2, SETD1B, SETD2, SF3B1, SGK1, SIN3A, SMARCA4, SOCS1, SPEN, STAT3, STAT5B, SYK, TAF1, TBL1XR1, TET2, TMSB4X, TNFAIP3, TNFRSF14, TOX, TP53, TRRAP, UBE2A, UBR5, XPO1, ZC3H12A, ZEB2, ZFP36L1, ZFX, ZNF292, ZNF423, ZNF608
Column: NIHMS1560825-supplement-1.xlsx-Supp_Table_2_4_E24_Enrichment-Non-GCB_R2CHOP
Caption: to the specific benefits of R2CHOP seen in these patients (Figure 1A; right panel) (**Supplemental Table 2**)

Genes (60): ACTB, ARID1A, ARID1B, ATR, B2M, BCL2, BCL7A, BIRC6, BRAF, BTG1, BTG2, BTK, CARD11, CCND3, CD70, CD79B, CDC50A, CHD8, DNMT3A, DTX1, DUSP2, ETS1, EZH2, FOXC1, H1-4, H1-5, H2AC17, H2BC12, H3C2, HLA-B, HLA-C, IGLL5, IRF4, IRF8, KLHL6, KMT2D, MARK1, MTOR, MYD88, NFKB2, NFKBIA, NFKBIE, NOTCH2, OSBPL10, PIM1, PIM2, PRDM1, SETD1B, SOCS1, SPEN, TAF1, TBL1XR1, TMSB4X, TNFAIP3, TP53, UBE2A, UBR5, ZC3H12A, ZFP36L1, ZNF608
Column: NIHMS1560825-supplement-1.xlsx-Supp_Table_2_4_E24_Enrichment-Non-GCB_matched_genes
Caption: to the specific benefits of R2CHOP seen in these patients (Figure 1A; right panel) (**Supplemental Table 2**)

Genes (730): ABL1, ACVR1B, ACVR1C, ACVR2A, AFDN, AKT1, AKT2, AKT3, ALK, ALKBH2, ALKBH3, AMER1, AMH, ANGPT1, APC, APH1B, AR, ARID1A, ARID1B, ARID2, ARNT2, ASXL1, ATM, ATR, ATRX, AXIN1, AXIN2, B2M, BAD, BAIAP3, BAMBI, BAP1, BAX, BCL2, BCL2A1, BCL2L1, BCOR, BDNF, BID, BIRC3, BIRC7, BMP2, BMP4, BMP5, BMP6, BMP7, BMP8A, BMPR1B, BNIP3, BRAF, BRCA1, BRCA2, BRIP1, CACNA1C, CACNA1D, CACNA1E, CACNA1G, CACNA1H, CACNA2D1, CACNA2D2, CACNA2D3, CACNA2D4, CACNB2, CACNB3, CACNB4, CACNG1, CACNG4, CACNG6, CALML3, CALML5, CALML6, CAMK2B, CAPN2, CARD11, CASP10, CASP12, CASP3, CASP7, CASP8, CASP9, CBL, CBLC, CCNA1, CCNA2, CCNB1, CCNB3, CCND1, CCND2, CCND3, CCNE1, CCNE2, CCNO, CCR7, CD14, CD19, CD40, CDC14A, CDC14B, CDC25A, CDC25B, CDC25C, CDC6, CDC7, CDH1, CDK2, CDK4, CDK6, CDKN1A, CDKN1B, CDKN1C, CDKN2A, CDKN2B, CDKN2C, CDKN2D, CEBPA, CEBPE, CHAD, CHEK1, CHEK2, CHUK, CIC, CLCF1, CNTFR, COL11A1, COL11A2, COL1A1, COL1A2, COL24A1, COL27A1, COL2A1, COL3A1, COL4A3, COL4A4, COL4A5, COL4A6, COL5A1, COL5A2, COL6A6, COMP, CREB3L1, CREB3L3, CREB3L4, CREB5, CREBBP, CRLF2, CSF1R, CSF2, CSF3, CSF3R, CTNNB1, CUL1, CXCL8, CXXC4, CYLD, DAXX, DDB2, DDIT3, DDIT4, DKK1, DKK2, DKK4, DLL1, DLL3, DLL4, DNMT1, DNMT3A, DTX1, DTX3, DTX4, DUSP10, DUSP2, DUSP4, DUSP5, DUSP6, DUSP8, E2F1, E2F5, EFNA1, EFNA2, EFNA3, EFNA5, EGF, EGFR, EIF4EBP1, ENDOG, EP300, EPHA2, EPO, EPOR, ERBB2, ERCC2, ERCC6, ETS2, ETV1, ETV4, ETV7, EYA1, EZH2, FAAP24, FANCA, FANCB, FANCC, FANCE, FANCF, FANCG, FANCL, FAS, FASLG, FBXW7, FEN1, FGF1, FGF10, FGF11, FGF12, FGF13, FGF14, FGF16, FGF17, FGF18, FGF19, FGF2, FGF20, FGF21, FGF22, FGF23, FGF3, FGF4, FGF5, FGF6, FGF7, FGF8, FGF9, FGFR1, FGFR2, FGFR3, FGFR4, FLNA, FLNC, FLT1, FLT3, FN1, FOS, FOSL1, FOXL2, FOXO4, FST, FUBP1, FUT8, FZD10, FZD2, FZD3, FZD7, FZD8, FZD9, GADD45A, GADD45B, GADD45G, GAS1, GATA1, GATA2, GATA3, GDF6, GHR, GLI1, GLI3, GNA11, GNAQ, GNAS, GNG12, GNG4, GNG7, GNGT1, GPC4, GRB2, GRIA3, GRIN1, GRIN2A, GRIN2B, GSK3B, GTF2H3, GZMB, H2AX, H3-3A, H3-5, H3C10, H3C2, H3C8, HDAC1, HDAC10, HDAC11, HDAC2, HDAC4, HDAC5, HDAC6, HELLS, HES1, HES5, HGF, HHEX, HHIP, HMGA1, HMGA2, HNF1A, HOXA10, HOXA11, HOXA9, HPGD, HRAS, HSP90B1, HSPA1A, HSPA2, HSPA6, HSPB1, IBSP, ID1, ID2, ID4, IDH1, IDH2, IFNA17, IFNA2, IFNA7, IFNG, IGF1, IGF1R, IGFBP3, IKBKB, IKBKG, IL10, IL11, IL11RA, IL12A, IL12B, IL12RB2, IL13, IL13RA2, IL15, IL19, IL1A, IL1B, IL1R1, IL1R2, IL1RAP, IL20RA, IL20RB, IL22RA1, IL22RA2, IL23A, IL23R, IL24, IL2RA, IL2RB, IL3, IL3RA, IL5RA, IL6, IL6R, IL7, IL7R, INHBA, INHBB, IRAK2, IRAK3, IRS1, ITGA2, ITGA3, ITGA6, ITGA7, ITGA8, ITGA9, ITGB3, ITGB4, ITGB6, ITGB7, ITGB8, JAG1, JAG2, JAK1, JAK2, JAK3, JUN, KAT2B, KDM5C, KDM6A, KIT, KITLG, KLF4, KMT2C, KMT2D, KRAS, LAMA1, LAMA3, LAMA5, LAMB3, LAMB4, LAMC2, LAMC3, LAT, LEF1, LEFTY1, LEFTY2, LEP, LEPR, LFNG, LIF, LIFR, LIG4, LRP2, LTBP1, MAD2L2, MAML2, MAP2K1, MAP2K2, MAP2K4, MAP2K6, MAP3K1, MAP3K12, MAP3K13, MAP3K14, MAP3K20, MAP3K5, MAP3K8, MAPK1, MAPK10, MAPK12, MAPK3, MAPK8, MAPK8IP1, MAPK8IP2, MAPK9, MAPT, MCM2, MCM4, MCM5, MCM7, MDC1, MDM2, MECOM, MED12, MEN1, MET, MFNG, MGMT, MLF1, MLH1, MLLT3, MMP3, MMP7, MMP9, MNAT1, MPL, MPO, MSH2, MSH6, MTOR, MUTYH, MYB, MYC, MYCN, MYD88, NASP, NBN, NCOR1, NF1, NF2, NFATC1, NFE2L2, NFKB1, NFKBIA, NFKBIZ, NGF, NGFR, NKD1, NODAL, NOG, NOS3, NOTCH1, NOTCH2, NOTCH3, NPM1, NPM2, NR4A1, NR4A3, NRAS, NSD1, NSD2, NSD3, NTF3, NTHL1, NTRK1, NTRK2, NUMBL, NUPR1, OSM, PAK3, PAK5, PAX3, PAX5, PAX8, PBRM1, PBX1, PBX3, PCK1, PCNA, PDGFA, PDGFB, PDGFC, PDGFD, PDGFRA, PDGFRB, PGF, PHF6, PIK3CA, PIK3CB, PIK3CD, PIK3CG, PIK3R1, PIK3R2, PIK3R3, PIK3R5, PIM1, PITX2, PKMYT1, PLA1A, PLA2G10, PLA2G2A, PLA2G3, PLA2G4A, PLA2G4C, PLA2G4E, PLA2G4F, PLA2G5, PLAT, PLAU, PLCB1, PLCB4, PLCE1, PLCG2, PLD1, PML, POLB, POLD1, POLD4, POLE2, POLR2D, POLR2H, POLR2J, PPARG, PPARGC1A, PPP2CB, PPP2R1A, PPP2R2B, PPP2R2C, PPP3CA, PPP3CB, PPP3CC, PPP3R1, PPP3R2, PRDM1, PRKAA2, PRKACA, PRKACB, PRKACG, PRKAR1B, PRKAR2A, PRKAR2B, PRKCA, PRKCB, PRKCG, PRKDC, PRKX, PRL, PRLR, PRMT8, PROM1, PTCH1, PTCRA, PTEN, PTPN11, PTPN5, PTPRR, PTTG2, RAC1, RAC2, RAC3, RAD21, RAD50, RAD51, RAD52, RAF1, RASA4, RASAL1, RASGRF1, RASGRF2, RASGRP1, RASGRP2, RB1, RBX1, RELA, RELN, RET, RFC3, RFC4, RHOA, RIN1, RNF43, RPA3, RPS27A, RPS6KA5, RPS6KA6, RRAS2, RUNX1, RUNX1T1, RXRG, SETBP1, SETD2, SF3B1, SFN, SFRP1, SFRP2, SFRP4, SGK2, SHC1, SHC2, SHC3, SHC4, SIN3A, SIRT4, SIX1, SKP1, SKP2, SMAD2, SMAD3, SMAD4, SMAD9, SMARCA4, SMARCB1, SMC1A, SMC1B, SMC3, SMO, SOCS1, SOCS2, SOCS3, SOS1, SOS2, SOST, SOX17, SOX9, SP1, SPOP, SPP1, SPRY1, SPRY2, SPRY4, SRSF2, SSX1, STAG2, STAT1, STAT3, STAT4, STK11, STMN1, SUV39H2, SYK, TBL1XR1, TCF3, TCF7L1, TCL1B, TET2, TFDP1, TGFB1, TGFB2, TGFB3, TGFBR2, THBS1, THBS4, THEM4, TIAM1, TLR2, TLR4, TLX1, TMPRSS2, TNC, TNF, TNFAIP3, TNFRSF10A, TNFRSF10B, TNFRSF10C, TNFRSF10D, TNFSF10, TNN, TNR, TP53, TPO, TRAF7, TSC1, TSHR, TSLP, TSPAN7, TTK, U2AF1, UBB, UBE2T, UTY, VEGFA, VEGFC, VEGFD, VHL, WEE1, WIF1, WNT10A, WNT10B, WNT11, WNT16, WNT2, WNT2B, WNT3, WNT4, WNT5A, WNT5B, WNT6, WNT7A, WNT7B, WT1, XPA, XRCC4, ZBTB16, ZBTB32, ZIC2
Column: NIHMS1560825-supplement-5.xlsx-S_Table_4_1_EFS24_Associations-Unnamed_0; NIHMS1560825-supplement-5.xlsx-S_Table_4_2_Gene_Neighbors-Gene; NIHMS1560825-supplement-5.xlsx-S_Table_4_2_Gene_Neighbors-Gene_1; NIHMS1560825-supplement-5.xlsx-S_Table_4_2_Gene_Neighbors-Gene_2; NIHMS1560825-supplement-5.xlsx-S_Table_4_3_RA_Associations-Greater_T_stat_values_higher_expression_in_population_with_noted_responder_alteration
Caption: to assess what genes displayed differential expression based on achieving EFS24 in both populations (**Supplemental Table 4**)

Genes (73): ARNT2, BAD, BCL2A1, BCL2L1, BIRC3, CCNO, CDK6, COL27A1, CSF1R, CSF3R, DLL1, DTX3, FAS, FGF13, FLNC, FZD10, GADD45B, GNA11, HOXA11, HSPA2, IFNA2, IFNG, IL10, IL15, IL1R1, IL2RA, IL2RB, IRAK2, IRAK3, ITGA7, ITGA8, JAK1, JAK2, JAK3, LAMC3, LEP, LEPR, MAP3K5, MAP3K8, MYD88, NFKBIA, NFKBIZ, NGF, NKD1, NOTCH2, NTF3, NUPR1, OSM, PDGFB, PIK3CB, PIK3R5, PIM1, PLA2G4C, PLD1, PPP3CB, PRKAA2, PRKACA, PTPRR, RASGRF2, SOCS3, SOS2, STAT3, TET2, TGFB1, TIAM1, TLR2, TLR4, TNFAIP3, TNN, VEGFA, WNT10A, WNT11, WNT4
Column: NIHMS1560825-supplement-5.xlsx-S_Table_4_2_Gene_Neighbors-Top_10
Caption: to assess what genes displayed differential expression based on achieving EFS24 in both populations (**Supplemental Table 4**)

Genes (73): ACVR1C, ARNT2, B2M, BCL2A1, BCL2L1, CACNA2D2, CASP7, CD14, CDK6, CDKN1A, CSF1R, CSF3R, CUL1, CYLD, DDB2, DLL1, ETV7, FASLG, FZD2, GADD45B, GADD45G, GLI3, GNG4, GZMB, IDH1, IFNG, IL15, IL2RB, IL6R, IRAK3, ITGA3, JAK2, JAK3, LAT, MAP2K2, MAP2K4, MAP3K5, MLLT3, MYD88, NBN, NFE2L2, NOTCH2, NTRK1, NUMBL, NUPR1, PDGFB, PIK3CB, PIK3R5, PLA1A, PLA2G4A, PLA2G4C, PLD1, PML, PRDM1, PRKACA, PRKAR2A, RELA, SOCS3, SOS2, SSX1, STAT1, STAT3, STAT4, TCF7L1, TIAM1, TLR2, TLR4, TNFAIP3, TNFSF10, TSHR, TSLP, UBB, WNT11
Column: NIHMS1560825-supplement-5.xlsx-S_Table_4_2_Gene_Neighbors-Top_10_1
Caption: to assess what genes displayed differential expression based on achieving EFS24 in both populations (**Supplemental Table 4**)

Genes (32): ARNT2, BCL2A1, BCL2L1, CDK6, CSF1R, CSF3R, DLL1, GADD45B, IFNG, IL15, IL2RB, IRAK3, JAK2, JAK3, MAP3K5, MYD88, NOTCH2, NUPR1, PDGFB, PIK3CB, PIK3R5, PLA2G4C, PLD1, PRKACA, SOCS3, SOS2, STAT3, TIAM1, TLR2, TLR4, TNFAIP3, WNT11
Column: NIHMS1560825-supplement-5.xlsx-S_Table_4_2_Gene_Neighbors-Top_10_Match
Caption: to assess what genes displayed differential expression based on achieving EFS24 in both populations (**Supplemental Table 4**)

Genes (113): ABL1, ALKBH3, AMH, APC, ASXL1, ATRX, BNIP3, BRCA1, CACNA2D3, CASP3, CCNA2, CCNB1, CCND2, CCR7, CD14, CD40, CDC25A, CDC6, CDC7, CDK6, CDKN2D, CHEK1, CHUK, CIC, DAXX, DNMT1, DTX3, DUSP4, DUSP5, E2F1, EIF4EBP1, EP300, EZH2, FANCB, FANCG, FBXW7, FEN1, FUT8, GNG4, GRB2, GSK3B, HDAC6, HELLS, HHEX, IFNG, IL10, IL12A, IL2RB, IL6R, IRAK2, ITGB7, JAK1, MAP2K2, MAP3K14, MAPK1, MAPK8, MAPK9, MCM2, MCM5, MDC1, MMP7, MSH2, MSH6, MUTYH, NFKBIZ, NSD2, NTHL1, PIK3CD, PIK3R2, PIK3R5, PLCG2, POLB, POLD1, POLD4, POLE2, PPP3R1, PRDM1, PRKACA, PRKAR2A, PRKCB, PTCH1, PTPN11, PTTG2, RAD51, RASGRP1, RFC4, SETD2, SFRP2, SKP2, SMC1A, SMC1B, SMC3, SOCS3, SOS1, SPP1, STAG2, STAT1, STAT3, STAT4, STK11, SUV39H2, SYK, TBL1XR1, THBS4, THEM4, TNFSF10, TSHR, TTK, UBE2T, VHL, WEE1, WNT5A, ZBTB16
Column: NIHMS1560825-supplement-5.xlsx-S_Table_4_4_Interactants-R2CHOP_Response_Gene_List_N_113
Caption: to assess what genes displayed differential expression based on achieving EFS24 in both populations (**Supplemental Table 4**)

Genes (355): A2M, AAR2, ABL2, ADRB2, ALK, ALPL, AMBP, ANXA2, APEX1, AR, ARFIP1, ARFIP2, ARID1B, ARRB2, ASXL1, ATF3, AZU1, BATF3, BCKDK, BCL3, BHLHE40, BICD1, BIRC2, BLK, BMX, BRCA1, BRD4, BRWD1, C3AR1, CA8, CA9, CACNG2, CAPN1, CAPNS1, CASP10, CASP3, CASP8, CBL, CCDC87, CCND1, CCR1, CCR5, CD44, CDC37, CDK15, CDK9, CDKN1A, CEBPB, CEP120, CFLAR, CHTF18, CHUK, CISH, CNDP2, COP1, COPS5, CORO1A, CREB1, CREBBP, CSF1R, CSF2RB, CSF3R, CTR9, CXCR4, CYLD, DAXX, DDX19B, DLK2, DNMT1, DOK2, DOK3, DTNA, ECH1, ECM1, EDAR, EED, EEF1A1, EFTUD2, EGFR, EIF2AK2, EIF3B, ELAVL1, ELP1, ELP2, EP300, EPHA3, EPHA5, ERBB2, ERBIN, ESR1, ESR2, FAM117B, FBL, FBXW7, FER, FES, FGFR1, FGFR2, FGFR3, FGFR4, FGR, FHL2, FOS, FOXM1, FOXP3, FYN, GADD45A, GATA1, GATA2, GHR, GNB2, GNL3, GRB10, GRB14, GRB2, GRB7, GSTCD, GTF2I, HCK, HDAC1, HDAC2, HDAC3, HDAC6, HES1, HES5, HESX1, HGS, HIC1, HIF1A, HIVEP1, HLA-A, HNF1A, HNRNPM, HOXC11, HSP90AA1, HSP90AB1, HSP90B1, HSPA8, IDE, IFNAR1, IFNAR2, IGF1R, IKBKB, IKBKG, IL15, IL15RA, IL1RAP, IL2, IL20RA, IL22RA1, IL23R, IL2RA, IL2RG, IL6R, IL6ST, IL7R, IRAK1, IRF4, ISL1, IVNS1ABP, JAK1, JAK2, JAK3, JUN, KAT5, KDM1A, KHDRBS1, KIF27, KLF15, KPNA1, KPNA6, KRTAP10-7, LAMB2, LASP1, LCK, LEPR, LMO2, LRRC32, LRRFIP2, LUC7L2, LYN, MAGEC2, MAP2K4, MAP3K1, MAP3K13, MAP3K7, MAP3K8, MAPK1, MAPK3, MAPK8, MAPKAPK2, MBLAC2, MCM2, MET, MNDA, MORC4, MOV10, MPZL1, MRPS31, MSH2, MTOR, MYOD1, NACAD, NAV1, NCOA1, NDUFA13, NEDD4, NFKB1, NFKB2, NFKBIA, NFKBIZ, NIF3L1, NLK, NMI, NR3C1, NR4A1, NTRK1, NUFIP2, NXF1, NXPH2, NXT2, OGDHL, PACC1, PAFAH1B2, PAQR7, PCBD2, PCBP1, PDGFRA, PDGFRB, PDIA3, PEBP1, PELI3, PELP1, PGK1, PGR, PIAS3, PIH1D1, PIK3R1, PIK3R2, PIK3R3, PINK1, PLA2G4A, PML, POU6F1, PPARD, PPP2R1B, PRKCB, PRKCD, PSMG3, PTK2, PTK2B, PTMA, PTPA, PTPN1, PTPN11, PTPN2, PTPN6, PUS7, PVR, RABGAP1, RAC1, RACK1, RAF1, RB1, RELA, RELB, RET, RIPK1, RNF4, RP2, RPA2, RPL11, RPL30, RPL4, RPL5, RPL6, RPS11, RPS13, RPS6KA5, RPS9, RRAD, RUNX2, SCAF11, SETD7, SH2D2A, SH3BP2, SHB, SHC1, SHMT2, SIAH1, SIAH2, SIN3A, SIRT1, SLC9A1, SMAD1, SMARCA4, SOCS1, SOCS3, SOCS7, SP1, SPRY1, SRC, SRI, SRRT, SS18L1, STAP2, STAT1, STAT2, STAT4, STAT5A, STAT5B, STAT6, STMN1, STUB1, SULT2A1, SUMO4, SUPT20H, SYK, TANK, TASOR2, TBC1D15, TBC1D22B, TBCD, TCEAL1, TDG, TES, TIRAP, TM4SF19, TMF1, TRAF1, TRAF2, TRAF3, TRAF5, TRAF6, TRIM25, TRIM28, TRIP10, TRPV5, TSHR, TSLP, TWIST1, USP22, VASN, VEGFA, VPS39, WDFY3, ZFHX3, ZFP91, ZFPM2, ZNF148, ZNF281, ZNF467, ZNF557, ZNF829, ZNRD2
Column: NIHMS1560825-supplement-5.xlsx-S_Table_4_5_Protein_Interact-Name
Caption: to assess what genes displayed differential expression based on achieving EFS24 in both populations (**Supplemental Table 4**)

Paper: PMC7483252
